Paper: PMC9131492
Gene lists read by software from the paper's tables and supplementary files (Rummagene). Names were converted to human gene symbols, whatever the organism studied; row order is not kept.

Column: v1.xml-Table_2-Gene
Genes (6): MT-ND4, MT-ND1, MT-ND3, MT-CYB, MT-ND5, HVCN1
